Paper: PMC4256507 (part 1 of 2)
Source: Rummagene, which extracts columns of genes from supplementary tables. Genes are given as human symbols even where the study used another organism, and not in the table's order.

Column: supp_M114.041228_mcp.M114.041228-6.xls-SuppTab-Supplementary_Table_IV_1777-gene_list_with_differential_splicing_between_siHSP27_vs_siCTRL
Caption: Supplemental Data
Genes (1673): MTBP, SCAI, HSD17B7, ZC3HAV1, APOBEC3F, TRIB2, SEPHS1, THOC5, GMPR, SNRPA1, ITGB2, AGBL5, HERC3, IFI6, EIF3L, COQ8A, TLR3, EIF2A, CLDN11, CD99, PKIA, RPP25, RPIA, SOX2, HSD11B2, MYB, KMO, KIF6, BDNF, TRANK1, INPP4B, DNAH5, SLC16A2, PGPEP1L, DXO, IGF2BP2, TPX2, HERC5, POLA1, TTC3, TPM3, THNSL2, CDA, GLIPR1, PLEC, LAMP3, GLYR1, SNAP25, PASK, SHROOM3, CFHR3, ZNF384, HECTD2, KAZALD1, RGS6, KRT6B, FAM216A, FMNL1, TMEM63C, GDPD3, PLIN2, H2AZ2, SPRING1, UST, CHRD, BAG6, SPRTN, CENPE, FLT3LG, RGPD6, CACNA1H, RCC1, ZSCAN5A, AFMID, IFNL2, REPS2, PRPF38A, PDLIM2, NT5DC1, SUZ12, ITGA2, IFITM1, USP24, EMSY, MTO1, P2RX4, WDR37, NAP1L1, GBP1, ZNF414, FAABTP, HOOK2, CYREN, NFKB1, SLC9A7, KRT81, LAMC3, KAT14, SCOC, MYO9B, MAN1A2, LCORL, CKB, HACE1, PLAUR, NOD1, SAMHD1, SMCHD1, GSN, RFX2, FBLN1, GRIK1, CRTC3, CEP76, MYO5A, ANKRD52, NEK1, SHC1, RTL8B, COL9A1, FRG2, SEMA4F, ZMAT3, GALNT14, CDH2, HECA, FSIP1, COXFA4L3, PLXNC1, LRRFIP2, VSIG10L, ITGAV, TTC8, CALCOCO1, ELL2, ZNFX1, MIDEAS, FAM171A1, PRB2, FRAS1, SMARCB1, ANKLE2, NOCT, PNKD, DCHS2, ZSWIM4, KIF14, GPX2, GBP6, IFIT1, PEX19, CRIPT, BDKRB1, CUL9, PEG3, AMBRA1, MBD2, GTPBP2, ASTE1, SDCCAG8, NBDY, MAP3K13, HK2, SEPTIN2, OPHN1, RPL28, XRRA1, ARHGEF26, LOXL1, GALNT18, ADGRB2, EGFL7, HDAC9, RBCK1, C3AR1, CALU, PAX8, ADM2, ADGRL2, ACTG2, GRIK2, FYCO1, SYNJ2, RGMB, PLSCR2, IFT88, RTTN, SERPINE1, STX3, GPC5, RPS9, IRF2BP2, KANSL1, INSYN2B, IFNB1, KRT86, ARHGEF12, TUBA1A, TPO, ALPG, SLC36A1, CSF1, MAPK8IP2, HNRNPD, CDKN2B, VSIR, COMT, TTBK2, BCCIP, CNDP2, RPL14, CSF2, KRT222, CDADC1, ABI3BP, MOV10, APLN, CD40, DISP2, RIN1, HLA-E, SKA3, ZNF605, ARFGEF3, FZD4, BBS9, CDON, CACNA2D3, P2RX5, VEPH1, FBXW7, USP18, CYP11B1, OFD1, SEMA3B, RSL24D1, AKT2, DST, NAB1, HLA-C, HMHB1, PPP6R3, TARBP1, RNF144A, MCM2, PDLIM1, TMEM38B, AKR7A3, IFNL1, CBX7, SASS6, CCDC150, TET2, CTU1, GTF3C5, MEOX1, MAP1LC3B, HSPB1, NOX3, INCENP, SLC25A41, UBE4B, GK5, EPM2A, SLC38A6, CSGALNACT2, MBD1, DNAJB6, CHST2, CHD7, MELTF, ARHGEF5, BZW1, ACOT1, MVP, SEMA5A, TMEM62, HS2ST1, GABBR2, DENND1B, NOL10, ARRDC3, PANK3, GIMAP2, CHD4, ENDOD1, PARP3, MAP2K4, SLC2A12, TBC1D8, MYO7B, DNAH11, NALCN, NEXN, HOMER1, IFI16, IFNL3, AEBP2, PDE1C, SELENOF, TMEM65, CATSPERD, CORO2A, SF3B6, RABGAP1L, GBP7, TCP11L2, MYL9, PRELID3B, SOBP, AGRN, ANLN, ACE, CYFIP2, CTSZ, PSTPIP2, GINS4, ALPP, FBXO41, PROM2, SRSF10, ERCC2, FAM20B, ACSF2, IL18, NDUFB4, TCIRG1, NECAB1, KRT5, IPO8, ZNF41, OSBPL8, PLEKHA8, UPF2, GPT2, CLCN3, CHKA, ABCC11, FOXK2, TENT5A, BMP2K, CNTNAP1, KIFC3, SURF4, MOCOS, AZIN1, TFB2M, MTMR10, FBXO10, ABCG1, PRRG2, COL23A1, MX2, IL33R, LATS1, TXNRD2, IFT52, UBA7, ARSD, F11R, TFRC, OAS1, EPHA1, C20orf96, BMF, USP34, NCOA7, IL24, IDO1, DGLUCY, SCAF8, TMEM44, HDX, TMBIM1, RALGAPA2, GIT1, PECR, ERMAP, XKR8, ERCC4, PARP9, CRISPLD2, SPPL2B, NLK, CAPS2, COPS2, HDAC6, IFI35, GOLGA8A, DEF8, RAB43, KIF4A, GBP3, KRTAP2-3, SPEG, NDUFAF6, SOCS1, SLC45A4, DNTTIP1, AIF1L, TRIM4, SP110, NOS1, EIF2S3, SERTAD1, RCAN3, LCK, LRRIQ3, NT5C3A, ZCCHC2, PHF7, MAP3K7CL, HOXB9, SYNE2, SMCO2, KCNN4, HOXC13, PLEKHH2, CENPO, GLS, FNBP1L, WIPF2, DOCK1, MAP7, GPR17, PAQR8, DIPK2A, GPER1, CDK8, ICMT, ENG, SIRPB1, KRT12, KCNT2, SLC11A2, VCL, PALM2AKAP2, ZNF287, EWSR1, NPC1L1, TMEM245, RAF1, DEDD, NUP107, MIGA1, RPS3, PLEKHA7, TARDBP, SLC9B2, SLC39A11, TFAP2A, ARK2C, FBXW2, TCAF2, FAM135A, OXNAD1, ZBTB44, ELMOD2, RAN, PFKFB2, NEK10, CPD, MYLIP, EIF5A2, MMP1, TCN2, LYPD3, CMSS1, ATG2B, PI4K2B, PKNOX1, TBC1D1, AKAP13, DTYMK, APCDD1L, MACC1, SERBP1, BRD8, SMAD4, RMI2, ERGIC2, CEP152, ZNF683, SPATA17, GIGYF1, UBE3A, KLK14, SHBG, ZNG1A, TGFB1I1, HMGN5, ECI2, SMAD3, PPP4R1, DTNA, EZH2, ATP1A3, RRBP1, TMX4, CCDC43, TOP6BL, C1QL1, ARID3A, PPP2R3A, MATN2, PPP1R21, PTCH1, MTHFR, SHH, NLRC5, GUCY2D, CD300A, HMGB2, SNX29, SLC25A21, WNT5A, SLC37A2, SYDE1, PIM1, DYNC1I2, MCM6, PFKL, SLC1A3, STK11IP, OBI1, FKBP5, OIP5, PPIL4, B2M, PARP10, KCNV1, TSPAN2, SLC16A14, NPR3, DLGAP5, HHLA1, ITPR1, PAK3, PCBP4, BTC, GOLGB1, MASTL, ZNF24, SLC8A1, POGLUT3, ZMYM3, NIPAL1, ACO1, CDC25A, TOB1, DNAJA4, NFE2L3, ALPK1, SNPH, SULF2, SRSF1, PTGES3L-AARSD1, RAB37, CHRDL2, EGF, CRISPLD1, CHRNA1, ADM, SIRPG, RPRD1A, FOXK1, RNLS, NOL9, CNTNAP3, SUPT20H, DNAJC16, KCNC3, FGF11, SHFL, RBBP4, ABR, BNIP3, HOXB3, ATP5MC3, GREM1, MICAL2, CRYBG1, EIF4A1, EDNRA, GBP4, YPEL2, HMGA2, PAG1, FAM168B, NAP1L5, RPS15, RUFY4, ADGRE1, BMAL1, IFI44, NFKBIZ, RANBP9, MMS22L, TINAGL1, EML1, HELLS, ZNF780A, CREM, RAB22A, CEP120, PIK3R2, ANKRD13A, SRP9, HSPG2, NCAPD2, SUDS3, GOSR2, PHF14, ULK2, RPGR, VAV2, GPR173, AGL, AKR1B1, DNAJC13, CDSN, CASP1, PLAT, SLC44A3, RNF135, SESTD1, FNDC3A, C11orf24, OAS3, ASCC3, ITSN1, KRT38, OGDHL, SLC66A1, ABL1, RSAD2, PDCD2, PAPLN, TMEM168, MAP3K12, SPOPL, ARRB1, NUP50, B3GNT4, NOP53, HID1, FN1, AIM2, TAP1, KCTD3, GK, RASA4, C6orf132, PTPN21, STN1, CDK5RAP2, USF3, CILK1, NOM1, KCTD1, PSMB1, BLZF1, TOMM20, INF2, SH3PXD2A, ADGRV1, SLC35B4, SERP1, LANCL3, CTSV, JAM3, RPL26L1, SPACA9, IFITM2, FA2H, RAET1G, ASXL2, CDC123, GDF9, PDE4DIP, BUD31, THSD1, RHOQ, SH3D19, WDR12, GOLT1A, INTS3, TREML4, PLCH2, TRIM52, CCDC171, NAA16, RUBCN, EFR3B, PHACTR3, FZD5, ZFP28, MGAT4A, MCM3, OSBPL9, OR14C36, MAP3K20, MAPK1IP1L, CDC42BPG, IFI27, TRIM5, CTSL, FHL1, LIPA, TPD52L1, HERC1, JADE2, ANTXR2, SRGN, CFHR2, BPIFB2, NKTR, NR1D2, RPL7, IGFBP6, TNIK, REC8, FECH, SWT1, CSDE1, MST1R, APOBEC3A, DCAF1, LHX9, CDKN1A, GPRASP2, TNNI3K, SFT2D2, PTCD2, CEP78, SPTB, SIGMAR1, HLA-F, COL27A1, SFXN1, CYP2J2, CXCL16, SORL1, THEMIS2, TJP3, SHLD2, PCLO, MOB3C, STEAP4, RHOC, TMEM234, COL5A1, SNX10, SCN11A, ADGRL1, STKLD1, RAD17, COA5, EXT1, VPS13A, STAT1, VIRMA, PIK3AP1, PIGK, ZNF652, CHRNB1, APOL4, DCAF12, SLC25A22, USP40, CDH11, PCDH12, RPL13A, DDX60L, BST2, BCAS3, ADAMTSL3, NMT2, RXFP1, AJUBA, GXYLT1, PLS1, GOSR1, UGCG, LYST, PRKCA, MRGPRX3, GMIP, DPYSL4, IL6ST, RANBP2, IPO11, CCDC174, DAW1, IL4I1, SDR16C5, PDCD1LG2, AP2M1, FOXL1, RTKN2, ZNF665, GNL3L, OAS2, FANCD2, SLX1A, LIPT1, BCAP31, RGS20, ASAP1, ATR, NBEA, NCEH1, SCARB2, CAPN7, KRT6A, DDX11, ALMS1, TBC1D31, MAX, SSBP3, ERC2, IL17RD, PLOD2, SGCB, PPEF2, ACP3, KRTAP2-1, PGAP1, PPP3CB, WARS1, TLDC2, RPS10, FGL2, CXCL10, DPP8, TSGA10, PHC2, NAB2, ADGRA3, FAM13B, ETV7, HENMT1, NCAM1, TAX1BP1, SMPD4, KDELR3, PAICS, KCTD2, NMUR2, TMIGD3, ALDOA, TUBB6, ACP6, RITA1, C1RL, RPS3A, BBS1, CDCA2, AVL9, EPHX4, MIS18A, IL22RA1, MFSD12, ZNF614, RALGPS2, ANTXR1, IL6, AKR1C2, TMCO1, MBD6, RCOR2, IARS2, ACE2, ZNF445, BNC2, N4BP1, TRIM6, GNA12, XAF1, DOT1L, COA6, PHLDA1, LONRF3, NAMPT, CACNB1, CFTR, KIF22, PLAAT2, ACVR2B, EXT2, TFG, C1S, INTU, TRIM22, BMPR1A, SERINC5, UQCRB, CCNH, CMPK2, KIAA1217, AUH, TMEM87A, SLC43A3, MFSD2A, IL11, AIDA, ZNF780B, LAP3, ATP10A, SCG5, RPRD2, ZNF33B, GRINA, MAP2, SMARCA2, GAL3ST4, PDE9A, SCMH1, SEC61B, ZNF433, MYO10, CYRIB, NIN, CAD, DFFB, ARHGEF39, CFAP298, KRT6C, PDE8A, ATL3, GCNT3, TMEM229B, SULF1, RNFT2, PAXBP1, SEC62, TAF1D, ALDH3A1, TRIM2, PTPN13, ZMYM2, STIMATE, FGA, BTBD10, DNAH1, NBAS, HIP1R, ZBTB16, SFXN4, QSOX1, SAAL1, APLP2, MRPL18, ATG10, ANGPTL6, USP22, LGALS8, C1orf162, SUSD3, SIRPA, C2CD2, NOL3, OPTN, PRKX, FAM110B, HDLBP, CHD9, ALKBH3, IKBIP, PPP1R1B, PLEKHA4, MX1, TIGAR, ADCY7, KRT18, ITGB3BP, KIF1B, DLC1, CCNY, IKZF2, DHRS13, RASGRP3, MMP10, ZNF493, ITGA3, HAP1, MRTO4, PPP6R2, PKD1L2, TDG, IFIT3, DMBT1, PSD3, ITGB8, WNK1, DEPDC1, EVC, SPATA6, TNFRSF14, EYA4, ANGEL2, APP, SHC2, LRRC8A, VTA1, CDC25B, PSME1, MCTP1, ADAM12, RIPOR2, IFIT2, CARD16, CEP112, F2R, AAAS, NUF2, ISG15, TNRC6B, TM2D3, SORBS1, KGD4, WDR33, CUL7, PLEKHM3, IGSF1, MFSD6, TSEN34, PPIH, PABPC4, NDUFA6, ASNSD1, ANGPTL4, EOMES, RBMS1, HEG1, PLA1A, DNAJB2, SLC16A3, ANKRD36C, ZNF33A, GOLPH3L, RBM47, BSN, TCTN2, PLEKHA1, BRD1, AGO1, DYNC1I1, ERMARD, GDF1, UGT1A6, KRIT1, RAB40B, ING3, SGSM2, SYNPO, PML, SLC12A2, ATXN7, PPFIA4, ADAM33, ENO2, AMPD1, GLIS2, SPAG4, SLC4A4, ADGRA2, DNAJC8, LRATD1, CD1D, RIGI, AVIL, UTP20, RASL11A, LYPLAL1, BEGAIN, ROBO3, ESR1, CIART, GATA6, PLAGL1, SLC35A5, SSR4, MLF2, ZFP91, EIF4B, KIF9, SLC15A3, DDAH1, ZNF286A, CD22, ANKRD30B, SLC39A6, ZNF37A, LGALS9, ACTMAP, CASP8, DPY19L1, SLC67A2, SLC45A3, PAK2, TMC5, SANBR, PPP2R1B, INPP5B, CHST15, AK3, FBXW5, MYH10, CD79A, TYRO3, EIF2AK2, CENPX, DSCAML1, AGO2, COL2A1, CST3, GOLGA8J, CEP192, ANKRD36B, SEMA3E, DNAAF9, CPA4, TRIM21, KCNK17, TLE6, NCKAP5, ANKRD30A, RAB8A, WDR35, STT3B, RPL32, KRTAP2-4, NFE2L1, TGM2, PARP8, ADAMTS13, LNX1, SOX12, MT1F, FMNL2, TDRD7, SECTM1, NAGS, CDKN1C, WDFY1, SPTY2D1, CFAP54, CELSR3, ZFP82, MACROD2, IFIH1, RELN, ABCA1, DENND4A, GPM6A, CBX4, CLU, PFKFB3, OGFR, SMAD5, TLL1, MYO6, PARP14, TTLL6, TM9SF4, UVSSA, TOPORS, PTHLH, MDN1, LRRFIP1, C1QTNF3, TTC33, GIMAP6, RNF214, EYA3, CMTM4, MAGI1, MYPN, SP140L, SERPING1, SLC25A25, THADA, GPLD1, AMZ1, BRI3BP, NR6A1, RBPMS, MYLK4, IFITM3, CDC20, MTSS2, EGFR, LKAAEAR1, ZNF534, OAF, SPRYD7, TCF4, MT1M, GNB4, KLHL13, PSMC2, CALD1, WDTC1, IGDCC4, BATF2, AREG, PLCG2, SMPD3, ZNF248, ANK3, ALAS1, PAN2, MYH15, NMRAL1, TP53BP2, MAPK6, PLK4, VPS13C, ADAM8, RAPGEF5, RAB24, ISCU, CEACAM1, ARID3B, KLF12, NOS1AP, WIPF1, APOL1, PMEPA1, RIOX2, MAP3K21, ARMC8, RFK, TCP11, DZIP3, TLN2, PTP4A1, PLAU, STIL, EHBP1L1, RAET1L, SMN2, JAK1, GNPAT, RBL2, ATP8B3, SUCO, TESK2, LGALS9B, TRAF3IP2, AP3B1, ACMSD, GBP5, CRAMP1, MMP3, WDHD1, CUZD1, ADCY2, RUNX1, IL6R, FAR2, PTPN12, RFESD, PREPL, ADAMTS6, PIGQ, GLB1L, LYRM1, CHCHD4, GADD45B, KCNMA1, PRKD2, ATXN1, NUDT6, RB1CC1, LAMTOR3, CD274, SPAST, LY6E, HRC, TM4SF1, CPED1, CPSF2, CDK19, STAU2, MARCHF4, KLHL42, KRT31, NINL, MEX3D, SEC24D, INS-IGF2, PSMB10, HSD3B7, LGALS3BP, GPAM, DIAPH1, BNIP3L, REG1A, GSDMD, MTHFD1L, BCL9, MAL, TSGA10IP, CCR9, FBRSL1, IL2RG, BCO1, OSBPL10, PIAS1, CUBN, ANPEP, PELI2, AHNAK, SOHLH2, ZNF219, COL17A1, ARHGAP15, SMC4, STK26, DDIT3, SLC30A4, FERMT1, RGPD4, POMK, GALE, TXNDC16, CFAP44, IQSEC2, VASP, EXOSC8, PPP1R2, QARS1, DUSP8, TAF4B, PSD, NUAK2, TYMP, VPS13D, LRRCC1, RENBP, LGALS9C, JMY, TUSC3, SLC18B1, SHOC1, FLNA, NUP205, SP140, C15orf40, GNAI1, NIPAL4, MAP3K5, PRSS12, SAMD9L, SLFN13, STAG3, RNF213, NCAPD3, FUT8, UBE3C, SEC24A, SELENOI, PABPC5, FRMD6, BACE1, BAG3, ASAH1, NECTIN2, PLSCR1, CDHR3, NFYA, C8orf34, ENPP1, KRT8, TOP2B, ANAPC15, TXK, ZNF585A, HELZ2, ZNF618, DIS3L2, PARP12, ZNF714, IGFBP3, DLL4, PTGES, MACIR, CLEC7A, INTS8, CFH, BLTP1, JAML, NIPA2, ADGRE3, SAMD9, DENND2A, FAM222A, DCAF17, KRT34, MITF, TTYH3, NIPAL3, SMARCD3, SP100, CYP4A22, CCDC85A, CPNE8, LIMA1, FCMR, CSTF3, EFNA3, RPS6KA5, RTP4, HECW2, TIMM29, TNFAIP1, ITGB7, ZNF770, ELOVL5, TAPBPL, GLI2, UTP15, RNF149, HEATR5A, PLEKHG2, NCF2, TET1, BCL10, RAB42, CD59, MMP13, SCLT1, CERK, TMEM40, EBF1, NPHS1, ZPLD1, NUBPL, BIRC5, MRPL3, ADD3, ZFAND4, CCNB1IP1, ZEB2, IL1R2, GOLGA4, HPRT1, PFKP, FAM227A, NCOR1, CERS6, POLK, ATP8B2, LMBR1L, ANKRD37, SVIL, MTCL1, TBL1XR1, IFI44L, RNF20, SEC31A, MYOM1, RGCC, EZH1, NBEAL1, WBP11, MEGF6, GRAMD2B, KCTD14, GRB7, SLC4A7, AMER1, DLG2, ATP8A1, SLFN12L, GLIPR2, MISP3, TMEM132A, LAMA5, PBDC1, MUC5B, MRPS7, ERN1, VAPB, TEPSIN, TMEM267, MAP3K3, TBC1D5, CPNE4, KPNA1, IRF1, GPR153, IL7, ADGRF1, GXYLT2, SLFN5, DAPK3, CHSY1, ZFP90, BEST1, GART, ZNF480, DOCK11, TAF3, GPAT2, JCAD, QTGAL, INPP5F, CCBE1, HOXD8, REV1, SPAG1, DYSF, ABCA13, COBL, UNC93B1, DPY19L2, MRC2, LYSMD2, SLC35B1, SLC43A2, SUCLG2, SCNN1G, PSRC1, ZNF106, AMPD3, CACNA2D2, LFNG, NSRP1, NASP, COP1, COLQ, PYHIN1, PCNX4, CFLAR, TRIM14, RECK, YWHAZ, NRXN3, OASL, AKR1C1, AFG2A, GPATCH1, LUC7L2, JAM2, PLEKHH1, STAT2, TNS2, NAV3, CEPT1, BACH2, KIT, BNIP1, IRF7, KRTAP2-2, LRRK2, FLNC, CTBP2, PSD4, BRMS1L, KRT17, ABCC9, SLC6A9, HOOK3, ACTL6A, SMC1A, POP1, SACK1A, STRADB, CLEC2B, S1PR1, AP3S1, ARHGAP21, MCCC1, ZNF528, PRSS3, MAK, IFI27L2, TNC, IK, CEP295, DSC2, NUPR1, TRAF1, PDZD2, NUP133, PANX2, ENAH, EPSTI1, JAK2, HMGB1, RSPH1, COL4A2, ARV1, TTN, FMC1, HEATR1, CD47, DSPP, APPL1, TCF7L2, MVB12A, ATP6AP2, PLXNB3, UXS1, SSU72, POLRMT, IL15RA, HHIP, CD109, CA9, HERC6, ADCY6, CDK18, ALDH3B2, MRPL19, EIF5B, SLC25A16, CD55, MDK, ARHGAP45, GKAP1, B4GALNT4, LAMP2, CXCL11, SRSF5, CLTRN, NCBP3, WIZ, PRPF31, ZCCHC14, HSH2D, FAAP20, LCOR, NPLOC4, MCAM, FGFR1, ST14, LARS1, CASP7, KDM5D, SLC25A24, NUB1, TRIOBP, LUZP2, ROPN1L, CSNK1A1L, GLI3, ADH5, IPO9, HMCN1, CENPF, NEB, SYTL2, GBP2, DTX3L, TRAM1, CBX6, APOL3, ACSL5, C3, ARHGAP26, RAB6B, PLRG1, EPB41L3, SUPT4H1, TNFRSF11A, DNM1L, PHF11, NMD3, CENPH

Column: supp_M114.041228_mcp.M114.041228-6.xls-SuppTab-Unnamed_5
Caption: Supplemental Data
Genes (1707): TRIM52, PFKFB2, ING3, CPD, GOLGB1, ZNF780A, SPOPL, TOB1, SPATA6, SLC45A3, SULF1, KDELR3, EGF, SLC25A24, CLCN3, GLIS2, CSDE1, IFNL1, STN1, CEPT1, CD99, CFAP44, CHD4, PHF14, CACNA2D3, NCOA7, GBP4, DNAH11, MYH15, TBC1D5, ZNF528, PTPN12, RPS3, INSYN2B, CMTM4, AGRN, SEC24D, RMI2, ABCG1, HLA-B, TJP3, DAW1, JADE2, PLOD2, CXCL16, ITPR1, PAK2, CYFIP2, ASAH1, LGALS9, ALMS1, RTKN2, ATP6AP2, STAT1, TEPSIN, DEDD, IRF1, PNKD, PLEKHA4, HECW2, SWT1, CACNA1H, CNTNAP3, WDHD1, MYB, CFAP54, CEP112, FBXO41, CHST15, TXNDC16, MRPL3, FMNL2, GALE, GPAT2, GPAM, SIRPB1, RPRD2, OIP5, TBL1XR1, SLC12A2, EIF5A2, TUG1, FANCD2, DTNA, APOL6, SYNJ2, ACSL5, ADAM33, SPAG1, LGALS9B, SUSD3, LAMA5, IPO11, SEPHS1, DOT1L, CALU, ERC2, SERBP1, DSPP, APOBEC3A, CSGALNACT2, VAV2, KRT34, MUC5B, ATXN1, EYA4, SOX2, ZNF106, MAPK1IP1L, EIF4B, ZNF605, CENPO, ADGRF1, CALCOCO1, ARMC8, ZNFX1, TESK2, IGFBP6, CPED1, BLTP1, CXCL11, SFXN4, SLC35B4, FBXO10, NECTIN2, PDCD2, BNIP1, MAP3K12, DNM1L, ALPK1, SUCLG2, SAMD9L, FAR2, SNRPA1, RAET1G, WARS1, RPS10, KRTAP2-4, DYNC1I1, RITA1, PIK3AP1, APCDD1L, COL5A1, TREML4, ADGRE3, BUD31, HMGN5, MAGI1, KCTD1, FOXK2, IL22RA1, RSPH1, NFE2L1, BTBD10, NFE2L3, SLC25A41, GDF1, TTBK2, GINS4, SIGMAR1, CHCHD4, EDNRA, COPS2, RAB43, KCNV1, ZCCHC2, EPSTI1, FBLN1, IFIT1, SYNE2, TUSC3, CD59, HECA, DXO, ENO2, ZMYM2, OFD1, ALDH3B2, RGPD6, POLK, NUP50, CCL5, TM9SF4, ANKRD36B, NPLOC4, MST1R, RGMB, HIP1R, BMPR1A, STX3, UQCRB, APLN, TNC, POMK, TUBB6, IL4I1, CDKN1C, NOS1, IPO8, PSMC2, ZFP28, RASL11A, MMP3, ACE2, IFI44L, CFAP298, CYP4A22, EPB41L3, ADAM8, TMEM132A, SH3PXD2A, PDCD1LG2, MEGF6, SCAI, MYO6, RPS15, ZNF37A, CCNB1IP1, CHRNA1, HRC, PCDH12, IARS2, JAK1, HOOK3, AKR1B1, IL33R, MACC1, ABCC9, KRT6B, HENMT1, INF2, COL17A1, FZD5, CDK5RAP2, TSGA10, NR1D2, QTGAL, PPEF2, NECAB1, GNA12, EZH2, GK, KCNMA1, SEMA4F, MOV10, GADD45B, ALKBH3, PSD4, NPR3, EIF2AK2, C3AR1, CUL7, SLC37A2, CDK19, SLC35A5, ADAMTS13, ANKRD52, PBDC1, LGALS9C, HNRNPD, ARHGEF39, PLAT, DLC1, PI4K2B, POGLUT3, SLC11A2, ANKRD37, ZNF414, NCAM1, CCR9, TBC1D31, GSDMD, ABCC11, EOMES, LANCL3, PARP10, SORBS1, CENPH, BCAP31, ST14, NFKBIZ, HMCN1, GATA6, PARP12, PALM2AKAP2, HDAC9, SESTD1, ZNF248, PRKX, MOCOS, ENAH, NPC1L1, INPP5B, DDAH1, FAABTP, NMUR2, TOP6BL, RPL26L1, MYOM1, AVIL, CCDC85A, NIPAL3, EVC, FKBP5, FPGT-TNNI3K, ADGRA3, GPATCH1, RAN, TIMM29, CTU1, MTHFR, ZNF219, CRTC3, CAPN7, TENT5A, AEBP2, STRADB, PCNX4, CFH, BZW1, CDCA2, ATP8B3, LARS1, DPYSL4, NAP1L1, OXNAD1, PLA1A, ADM, TIGAR, SGSM2, RANBP9, EIF2A, TMBIM1, SLC25A16, WNT5A, IFITM3, TREX2, BTC, BNIP3, SLC39A6, PFKL, KIF22, HOXD8, ZCCHC14, DLGAP5, MX2, ERCC4, PPP1R1B, PGAP1, NOL9, DNTTIP1, LAP3, MATN2, PYHIN1, KIF14, C15orf40, MYL9, CMPK2, SHROOM3, ANAPC15, VIRMA, GATC, GRAMD2B, TNFRSF11A, FAM171A1, INTS3, ZNF33B, CCNY, CD40, SLC43A2, RSAD2, TP53BP2, ADGRE1, NIPA2, CHN2, HK2, DGLUCY, ARRDC3, NRXN3, ASNSD1, HOXB3, TMEM245, PREPL, BMAL1, FAM168B, GOLGA8J, CRISPLD1, DNAJC13, RFESD, TSGA10IP, MAK, KRT81, DTYMK, CEACAM1, LYSMD2, GRIK1, USP34, PSRC1, PLIN2, SLFN5, COMT, SRP9, SMC1A, PPP6R2, RNF20, AARSD1, AZIN1, THEMIS2, PTHLH, GMIP, YWHAZ, OBI1, FUT8, ANGEL2, TET2, ADH5, HERC5, SLC66A1, JAM2, CRIPT, TTN, PIM1, ABCA1, IFI44, CHKA, CREM, PAG1, RAPGEF5, MTO1, EPHA1, GLI2, KRT17, NEFL, CDK18, NMRAL1, OSBPL10, SHLD2, KIF6, STIL, PLAUR, TYMP, N4BP1, RXFP1, TMEM229B, MTBP, PPIH, CEP192, FBXW2, NCAPD3, SNX29, CA9, GPT2, TMEM234, COA5, ADGRL1, DTX3L, TCP11, SFT2D2, SPEG, KRT222, LRATD1, HLA-C, EMSY, SMCHD1, FHL1, GLS, GOSR1, GOLGA8A, MYO5A, KRT38, PLK4, EGFL7, COQ8A, NUBPL, TRAF1, BCL10, ROPN1L, SDCCAG8, SCLT1, APOL4, CLDN11, MRPS7, EZH1, LRRIQ3, AP3B1, MAP1LC3B, SLC16A3, CYP11B1, SNPH, SRSF10, PLEC, TYRO3, FRMD6, NAGS, FBXW5, JMY, OAF, KIF4A, RNF213, APOL1, MBD1, DDX11, ADGRL2, RECK, CST3, CXCL10, DYNC1I2, CAPS2, PDZD2, BDKRB1, EIF3L, TAF1D, COXFA4L3, MAL, MARCHF4, GKAP1, HOMER1, OAS3, NR6A1, SCMH1, C1S, TSEN34, PASK, SERPING1, SAMD9, PSMB1, GNL3L, ANKRD13A, THSD1, CTSZ, EHBP1L1, SNX10, TLE6, MYO9B, RALGAPA2, BEGAIN, SPTY2D1, CASTOR2, SLC30A4, SEC62, PRKD2, VPS13D, TTC8, CIART, TFAP2A, APOL3, RANBP2, BCO1, C1QTNF3, ATG2B, NT5DC1, NAB2, ZNF287, SIRPA, NEK10, CHRNB1, PTGES, HERC1, ARHGEF12, BNIP3L, SLC43A3, HPRT1, RAB24, LAMTOR3, SCAF8, SP140, NOD1, HOXB9, FOXL1, GMPR, MMP1, PRSS3, GIGYF1, RPS3A, TMEM62, UBE3C, AMPD1, LONRF3, MIDEAS, WNK1, PARP14, BACE1, HID1, EXOSC8, GRB7, ARHGAP21, JCAD, MUC16, NOM1, ADD3, WDTC1, SCARB2, CDKN2B, ARHGAP15, LRRC8A, PHF11, ADCY2, H2AZ2, LGALS8, CNDP2, LYPD3, IKBIP, EML1, TM4SF1, RPL7, NUP133, PPP6R3, GTF2I, MVP, MNMIP1, YPEL2, SMAD4, GTF2H5, WIPF1, RNF214, C1orf162, INPP4B, BBS9, ZNF384, ZNF780B, SLX1A, TGM2, KIAA1217, SCN11A, KIF9, PLEKHA7, KANSL1, SUCO, ITGB7, ABI3BP, HSD17B7, GTF3C5, RNF149, APOBEC3F, ZNF433, NLK, RNLS, TCN2, PKIA, CNTNAP1, SMARCA2, PLRG1, LATS1, CLU, HEATR1, EPHX4, TUBA1A, FRAS1, DAPK3, SHC2, RAB8A, SOCS1, USP18, DEPDC1, LRRFIP1, LAMP3, GLIPR1, MTSS2, LAMC3, MCM3, NPHS1, LIPA, ALPP, MITF, IFIT2, IFI35, GIMAP6, B2M, INCENP, SYDE1, KLHL42, RB1CC1, COL4A2, AMBRA1, FGL2, CDH11, LYRM1, RPRD1A, VTA1, ZNF286A, ADAM12, HLA-E, ANKRD30B, RAB40B, SLC4A7, IFNL3, LGALS3BP, MCM2, HEG1, C1QL1, PARP8, TCTN2, AKT2, ATP1A3, KRTAP2-1, TNIK, NSRP1, ARHGEF26, FZD4, CHSY1, RPL13A, ALPG, AP3S1, MTMR10, MVB12A, RALGPS2, SMARCB1, CDC25A, HOOK2, ALAS1, IQSEC2, ANPEP, CEP120, FN1, SLC1A3, GOSR2, S1PR3, MAP3K20, ZNF445, IGFBP3, TRANK1, CLEC2B, GSN, NCEH1, FYCO1, ABL1, RELN, ECI2, RGS20, AGO1, HEATR5A, LY6E, WDR35, IFT88, PIK3R2, IRF2BP2, SLC38A6, DNAJB6, TLL1, SLC4A4, IKZF2, SLC36A1, DNAJB2, IL6R, LYST, CORO2A, ANGPTL4, ZGRF1, TXK, SOX12, ARHGAP26, APOBEC3D, RBL2, BRI3BP, PDLIM2, ZNF714, NUP107, CASP7, STIMATE, EPM2A, PRPF38A, PDE4DIP, CRAMP1, TTYH3, NFYA, ARRB1, SLC16A14, RFX2, RBBP4, TMEM87A, ARID3A, HACE1, LCOR, PSD, SMPD3, ZNF41, HHIP, EXT2, DPY19L2, AFG2A, VEPH1, RPS6KA5, ITGA2, KIFC3, ANTXR1, GLI3, FERMT1, GLYR1, SKA3, RTP4, STK26, ZEB2, CFB, IL11, CD300A, AUH, CALD1, CDC25B, MRGPRX3, REG1A, RPL32, MAP7, IFI27L2, APLP2, DLL4, GAL3ST4, HERC3, SLC8A1, CERS6, FAM13B, SLC15A3, ZNF770, GPER1, MAX, DDIT3, MCAM, SEC24A, BEST1, CPSF2, CBX7, ACP6, ACE, HMGB1, ANK3, IGSF1, ADGRB2, BSN, LMBR1L, TMC5, RBPMS, PLSCR2, TBC1D7, NINL, GPM6A, KGD4, OSBPL9, PLEKHH2, CHRDL2, TINAGL1, TMEM44, ELOVL5, AK3, SFXN1, TNFAIP1, SHH, UST, CDC20, TRAM1, THADA, SEC31A, COP1, GCNT3, DOCK1, ALDOA, CD79A, CHD9, USP24, SYTL2, NUF2, NBEA, SPRYD7, WBP11, PIGK, KAZALD1, DST, DEF8, GPR173, GBP3, TARBP1, KRTAP2-2, PEX19, OAS1, SLC35B1, SORL1, CILK1, GOLT1A, JAK2, SERPINE1, ZNF652, CFHR2, PDLIM1, PAPLN, CDHR3, CSF1, ACOT1, ENPP1, WDFY1, TFB2M, AGBL5, NAMPT, FNDC3A, ZBTB16, MGAT4A, EIF2S3, DOCK11, NIN, INPP5F, NFKB1, ERCC2, ANGPTL6, MDN1, TM2D3, MRTO4, SPPL2B, ITGB2, ACTG2, NKTR, SH3D19, ULK2, PRRG2, PLAU, SSU72, RAF1, ARID3B, TAP1, TAF4B, FGF11, CSTF3, IFIH1, NOP53, EWSR1, NIPAL4, CHRD, TMCO1, AJUBA, DNAH1, COLQ, STK11IP, CEP78, B3GNT4, RTTN, RGS6, GUCY2D, VSIG10L, BNC2, NCOR1, SPAST, KCTD2, MICAL2, SLC67A2, OSBPL8, SCG5, ZMYM3, NEB, MIGA1, SLC25A25, ZBTB8B, ATP10A, NAA16, KRT86, CATSPERD, MAP2K4, NUDT6, PTCD2, DENND2A, REV1, LAMP2, SLFN12L, C1RL, RBMS1, OPTN, CDH2, CAD, NDUFB4, BMF, AKR1C2, IDO1, RIPOR2, LYPLAL1, EXT1, MDK, ARHGAP45, IFNB1, OASL, FOXK1, FSIP1, DNAJA4, CUBN, MT1F, FGFR1, IFITM2, JAM3, ACO1, SLC6A9, MAPK6, SEMA3B, GBP2, PMEPA1, CCNH, BATF2, P2RX5, DPY19L1, GTPBP2, RPL28, TAPBPL, GREM1, GBP5, RAB37, UPF2, GPR17, FGA, ALDH3A1, SLC18B1, ADGRV1, CELSR3, TRIM4, SLC39A11, PRELID3B, MAP3K3, ESR1, OAS2, CFTR, SUPT20H, SELENOI, PHC2, MYPN, SMAD5, PSD3, MRC2, NOL3, PDE1C, QSOX1, ANKRD30A, IL15RA, TMX4, KMO, ZNF24, COBL, MFSD6, SLC9A7, SMPD4, PAQR8, HSD11B2, VPS13A, RUNX1, RUBCN, BCL9, BCCIP, COL23A1, NCF2, GOLGA4, SOBP, GDF9, IK, CCDC43, TMEM168, PARP3, IFITM1, RPIA, UGT1A6, PCBP4, GXYLT1, TSPAN2, HMGB2, NUAK2, HELLS, SECTM1, PFKFB3, SDR16C5, AKAP13, ATR, NALCN, TMEM38B, GLIPR2, TMEM63C, PPP1R2, PTP4A1, ISCU, PHF7, CCDC150, OGDHL, SRGN, IL17RD, UVSSA, TCAF2, SUPT4H1, ZC3HAV1, ATP8A1, KRT31, SIRPG, NOCT, SLC2A12, RFK, SMN2, CERK, SURF4, MBD2, ARFGEF3, ERGIC2, SCNN1G, GNPAT, NLRC5, BAG6, FCMR, KRT5, PPP2R1B, NOS1AP, SULF2, BRMS1L, TTC3, ATG10, AKR7A3, ARV1, BPIFB2, ASCC3, DCHS2, SAAL1, SUZ12, TPD52L1, GNAI1, AMY2B, RIGI, DSCAML1, LKAAEAR1, DNAAF9, ZNF614, FLNA, TTLL6, TMEM65, MLF2, OGFR, HLA-F, TRAF3IP2, ARHGAP19, DYSF, DPP8, CSAG2, SUDS3, RAB42, TBC1D8, RNFT2, SMC4, ZNF683, CSNK1A1L, SLC25A21, CENPE, WDR37, IGF2BP2, MFSD12, PLXNC1, TMEM267, PDE9A, BRD1, MAP2, PLEKHA1, THNSL2, IL1R2, AMER1, IL6ST, CPA4, IGDCC4, ITGAV, ADAMTSL3, IL18, NDUFA6, DCAF12, GAN, PCLO, B4GALNT4, IFT52, PRPF31, NCBP3, RPP25, STAU2, TAX1BP1, TLR3, NOL10, CHST2, CDC42BPG, XAF1, CTSV, PECR, ADM2, ASXL2, SF3B6, ZFP90, KRT6C, WDR33, MCM6, CASP1, PLAGL1, TFRC, AIM2, RPGR, POLA1, REC8, NAV3, ZNF33A, APP, PPP4R1, TRIM2, FAM222A, ADCY6, PAX8, IFIT3, CUL9, GLB1L, OR14C36, MMP13, KRT6A, AMPD3, MRPL18, ZNF260, USF3, MBD6, GALNT14, MX1, BST2, CUZD1, MT1M, MAP3K7CL, HHLA1, PPIL4, WDR12, ZPLD1, HGH1, XRRA1, FAM110B, FER1L5, SSR4, FAM20B, UGCG, DIAPH1, CRISPLD2, SLC25A22, GPX2, WIZ, CHD7, SCOC, NAB1, KPNA1, USP22, SHBG, FA2H, NASP, SPDYA, CACNB1, MYLK4, PGPEP1L, COL9A1, ITGA3, PAXBP1, VASP, LCORL, KRTAP2-3, NBEAL1, RBCK1, FNBP1L, CCBE1, DENND1B, RGCC, NMD3, PABPC5, RRBP1, PLEKHH1, SMCO2, TPX2, SACK1A, DZIP3, PFKP, RPS9, CARD16, PRKCA, BDNF, RPL27A, POP1, DMBT1, ITGB8, FRG2, MAN1A2, UBE4B, PPP3CB, RASA4, ADORA3, HSPG2, KRT18, STKLD1, EIF4A1, CD55, AVL9, TRIM14, CDSN, FLNC, F11R, C11orf24, AREG, NCKAP5, NIPAL1, GXYLT2, TCF7L2, RNF135, CTBP2, AKR1C1, MEX3D, GRIK2, DLG2, KLF12, ZNF585A, SPATA17, LIPT1, CDADC1, ARHGEF5, SRSF5, DIS3L2, CSAG3, RCOR2, VCL, CHURC1, DUSP8, MYH10, DCAF1, CSF2, LHX9, IL7, TRIB2, DNAJC16, IFNL2, SEMA3E, NOX3, TMEM40, FMN1, HAP1, HOXC13, STT3B, AIF1L, GBP7, SERTAD1, TPM3, SPACA9, LRRCC1, DIPK2A, ZNF534, HMGA2, SLC9B2, AP2M1, HSPB1, GOLPH3L, BMP2K, TRIOBP, ABCA13, LNX1, KCTD3, NMT2, IPO9, ACP3, MYLIP, LIMA1, CDON, PAICS, HMHB1, FAM227A, RHOQ, TFG, CD177, ACVR2B, RTEL1, ITGB3BP, DHRS13, STAT2, CD109, GART, ANKRD36C, COA6, TRIM22, DNAH5, ZSCAN5A, INS-IGF2, PROM2, KLHL13, PSMB10, SOHLH2, POLRMT, HDAC6, DNAJC8, SEMA5A, MMP10, NUP205, MYO7B, PHACTR3, PAK3, C8orf34, SGCB, FAM216A, NDUFAF6, PTPN13, TNRC6B, TOPORS, ACTMAP, SVIL, SYNPO, TLDC2, SLFN13, FBRSL1, TXNRD2, KDM5D, IL24, P2RX4, SP140L, SHC1, EIF5B, ANLN, SERINC5, MAP3K5, PELI2, CDKN1A, PPFIA4, ZNG1A, BRD8, HSH2D, ELMOD2, PANK3, CD1D, RGPD4, ATP8B2, TDRD7, ANTXR2, BLZF1, RSL24D1, SAMHD1, ISG15, SERP1, DFFB, GPC5, AFMID, MAPK8IP2, GRINA, AGO2, CYREN, LFNG, RASGRP3, CACNA2D2, GK5, RENBP, MYO10, MASTL, TRIM5, TPO, MOB3C, CCDC7, CASP8, CCDC174, SELENOF, PLS1, KRIT1, ZFAND4, LCK, PPP2R3A, F2R, GNAS, PLEKHG2, ASAP1, GIT1, NEK1, TRIM6, LRRFIP2, UTP15, MFSD2A, RCAN3, MACIR, IL6, RAET1L, TTC33, C6orf132, XKR8, DCAF17, RAB22A, MMS22L, ENG, TOMM20, PLCH2, CDC123, PRKDC, SPAG4, GDPD3, TCP11L2, NUB1, INTU, KCNK17, HECTD2, MCTP1, MELTF, CDK8, CFLAR, IFI16, ENDOD1, AIDA, ADGRA2, PPP1R21, ITSN1, SMARCD3, UTP20, MTHFD1L, ASTE1, ELL2, HBB, PARP9, RBM47, WIPF2, PLEKHM3, GPRASP2, CEP76, AHNAK, CPNE4, UXS1, ERMARD, ATL3, RPL14, CD47, CMSS1, ZNF618, ZNF480, JAML, FAM135A, REPS2, ACMSD, CTSL, ATP5MC3, TAF3, ATXN7, TGFB1I1, DENND4A, PLEKHA8, KCNT2, PLAAT2, RNF144A, RUFY4, UBA7, UNC93B1, TBC1D1, INTS8, PAGR1, AGL, ABR, USP40, RHOC, OPHN1, PHLDA1, RTL8B, VPS13C, MEOX1, ETV7, BACH2, ZSWIM4, NCAPD2, STAG3, CPNE8, ACSF2, SP100, FMNL1, LRRK2, NT5C3A, NAP1L5, SMAD3, BAG3, CLTRN, RAD17, COL27A1, PANX2, TAF1, TCF4, PKNOX1, HDX, ARK2C, RIOX2, MAP3K13, SP110, ANKLE2, KRT8, PSME1, PML, EYA3, ERN1, PABPC4, RIN1, SLC44A3, MRPL19, S1PR1, GABBR2, FAAP20, TRIM21, SRSF1, GBP1, MIS18A, PLXNB3, LUZP2, GPR153, SNAP25, MTCL1, HDLBP, MACROD2, FBXW7, CFHR3, SHOC1, CYRIB, SHFL, SLC45A4, EFR3B, C3, PRB2, ZFP91, IFI27, HERC6, ADAMTS6, MBTPS2, MCCC1, PKD1L2, DNHD1, ROBO3, TCIRG1, ZBTB44, ERMAP, CENPF, SPTB, NUPR1, TDG, PTCH1, ZMAT3, GBP6, CD274, LOXL1, GPLD1, PDE8A, CBX4, CDA, GK3, RABGAP1L, LUC7L2, PIGQ, CEP152, SASS6, UBE3A, BCAS3, CD22, ZNF709, TET1, HSD3B7, ADCY7, ARSD, KCNN4, SPRING1, PLCG2, CCDC171, HS2ST1, AMZ1, C20orf96, GALNT18, PTPN21, ICMT, THOC5, SSBP3, APPL1, DSC2, EFNA3, KIF1B, CEP295, ZNF493, DISP2, TNS2, PSTPIP2, FECH, KRT12, ACTL6A, VSIR, PRSS12, COL2A1, CLEC7A, KCNC3, PEG3, FLT3LG, KCTD14, SLC16A2, TLN2, GNB4, BIRC5, TOP2B, PIAS1, NBAS, EBF1, SPRTN, TARDBP, GIMAP2, SEC61B, PLSCR1, RAB6B, KLK14, RCC1, IFI6, ZFP82, DDX60L, KIT, IL2RG, HELZ2, SANBR, NEXN, VAPB, IRF7, BBS1, CYP2J2, AAAS, CBX6, C2CD2, STEAP4, ZNF665, EGFR, PAN2, TNFRSF14, CKB
